Source: Rummagene, which extracts columns of genes from supplementary tables. Genes are given as human symbols even where the study used another organism, and not in the table's order.

Genes (5): CD163, CD68, IL6, KRT19, PROM1
Column: pone.0170465.s003.docx-0-Antibody
Caption: Immunohistochemical stains were performed for the antibodies described in **S3 Table**  Antibodies used in this study.(DOCX)  Click here for additional data file

Paper: PMC5256873
